Paper: PMC4615523
Source: Rummagene, which extracts columns of genes from supplementary tables. Genes are given as human symbols even where the study used another organism, and not in the table's order.

Column: v1.xml-Table_5-genes
Genes (6): USP3, ADGRL2, SNX1, OR5F1, TRIP4, CSNK1G1
